Gene lists read by software from the paper's tables and supplementary files (Rummagene). Names were converted to human gene symbols, whatever the organism studied; row order is not kept.

Genes (102): CEBPG MBD4 MSX1 DNAJB9 NAMPT TERF2IP TFPI2 CCN1 UPF3B EIF5 BTG2 CNN3 RRAS2 CDC6 JUNB ASNS ZFP36L2 CASP3 JUND UAP1 MTHFD2 CDC25A CCL20 NFAT5 ZBTB11 OPTN EIF3J TRAF3 AMD1 PTGER4 ZNF146 PHLDA1 HIVEP2 RFC3 IFRD1 IFNGR1 HIVEP1 HSPA14 CCNE2 GNL2 ATF3 CCL2 MAPK6 DUSP11 IER3 DUSP1 SACS EXO1 NFATC1 PSMD12 POLE3 FOS CD83 PPM1A RELB KCMF1 RND3 HECA IER2 CYCS IRF1 TFAP2C CEBPB RAB9A NFKBIA CASP8AP2 PPP1R15A TRMT11 JUN NFIL3 OFD1 DUSP8 RBBP8 EGR1 KLF10 BTG3 PRNP CDC5L FAM53C GCH1 CXCL2 SDC4 CXCL1 BCAS2 PDX1 NUP153 CCNL1 EIF1B TNFAIP3 ALAS1 RNF6 TNFRSF9 BACH2 RHOQ PTX3 BCL3 GADD45A ALKBH1 SIRT1 ACBD3 BHLHE40 ZNF443
Column: gb-2005-6-5-r43-S4.xls-damage_induced_genes-Unnamed_1
Caption: affected by infection of the cells with the shRNA-expressing retroviral vectors. Additional data file **4**  Additional File 4A table listing the genes induced in both controls in in response to NCS treatment, and their assignment into the four clusters. Supplementary Table D. List of the 112 genes that were induced in both controls in response to NCS treatment, and their assignment into the four clusters  Click here for file

Genes (98): KCMF1 EGR1 ZNF146 CEBPG EIF1B EIF5 BTG2 NFIL3 RND3 RHOQ OPTN RELB JUN GADD45A IER2 CCL2 CCNL1 GCH1 FOS CASP3 NFATC1 UAP1 SIRT1 CYCS ALAS1 IRF1 ZFP36L2 ATF3 UPF3B PRNP FAM53C NFAT5 TERF2IP PHLDA1 OFD1 RRAS2 HIVEP2 ZBTB11 TNFAIP3 TNFRSF9 MAPK6 MSX1 NUP153 RAB9A MBD4 EXO1 POLE3 CDC25A PPM1A CDC5L MTHFD2 RBBP8 BTG3 GNL2 TFPI2 IER3 NAMPT TRAF3 CD83 JUND RNF6 PDHX AMD1 CEBPB JUNB DNAJB9 IFNGR1 BCL3 TFAP2C CREB5 CDC6 RFC3 SDC4 ASNS BCAS2 HIVEP1 TRMT11 NFKBIA BHLHE40 CNN3 RSRC2 IFRD1 CCL20 BUD31 CXCL2 CXCL1 PTGER4 PPP1R15A CCN1 HECA ALKBH1 BACH2 CASP8AP2 PTX3 DUSP11 DUSP1 KLF10 EIF3J
Column: gb-2005-6-5-r43-S4.xls-damage_induced_genes-Unnamed_2

Genes (7): CDC20 PLK1 HMMR UBE2C AURKA CENPA KIF20A
Column: gb-2005-6-5-r43-S4.xls-damage_repressed_genes-Unnamed_1

Genes (89): SERPINB9 RPL38 RAP2B HLA-DMA GADD45B CAPN15 SRSF6 HLA-C TAPBP PPP2R5E ZNF274 IRF7 PAX6 CD44 DYNC1I1 CCN1 PRDM2 NUDT21 GABBR1 FDFT1 TRIM28 FCGRT ANOS1 CSRP2 IRF1 HLA-E RRP9 MMP15 DDR1 ATF3 CDKN1C DKK1 DUSP1 ABLIM1 MZF1 CRYAB NKX2-2 SHROOM2 SESN1 MRTO4 DIAPH2 ANAPC5 GK TFDP2 CDKN1A CD59 UBE2C TESK2 ITM2C ZNF331 IRS2 MAFB BHLHE40 DDB2 ANXA4 NAP1L3 CDC42SE1 TBL1X SLC16A7 EFNB2 ATN1 EIF4G1 CHMP2A RPS6KA3 ZNF324 CCN2 TGFB1I1 NEDD9 LIG1 TPD52L1 PCCB SOX3 LTBP3 CTSD AMPH TLE3 MBOAT7 TSG101 MAP3K5 KIFAP3 BAX RUVBL1 SGPL1 NUCB2 CD151 ALDH5A1 CNNM1 EGR1 NEFM
Column: gb-2005-6-5-r43-S3.xls-I_Up-regulation-Unnamed_1
Caption: RT-PCR and the sequences of the shRNAs use in this study. Additional data file **3**  Additional File 3A table listing genes whose expression was affected by infection of the cells with the shRNA-expressing retroviral vectors. Supplementary Table A. Genes whose expression was affected by infection of the cells with the shRNA-expressing retroviral vectors  Click here for file

Genes (11): EGR1 DUSP1 CD83 GADD45A TNFAIP3 NFKBIA IER3 FOS RELB TNFRSF9 ATF3
Column: gb-2005-6-5-r43.nxml--Gene
Caption: their respective known direct targets that were included in the damage-induced genes set. Table **1a**  Fold change in gene expression after 4 h exposure to NCS as measured by microarrays and by quantitative real-time RT-PCR(a) Known direct targets of NFκBTNFAIP3RELBTNFRSF9NFKBIACD83IER3(b) Known direct targets of p53ATF3EGR1JUN*FOSETR101*GADD45ADUSP1

Paper: PMC1175955
